Paper: PMC5234113
Gene lists read by software from the paper's tables and supplementary files (Rummagene). Names were converted to human gene symbols, whatever the organism studied; row order is not kept.

Column: 13075_2016_Article_1201.nxml--Unnamed_0
Caption: associations with clinical variables and US sum scores in correlation analyses at baseline (Table **2**)  Spearman’s rank correlation coefficients between biomarkers and ultrasound sum scores and clinical parameters at baselineCalprotectinS100A12IL-6VEGFESRCRP
Genes (5): ESR1, VEGFA, CRP, S100A12, IL6
